Gene lists read by software from the paper's tables and supplementary files (Rummagene). Names were converted to human gene symbols, whatever the organism studied; row order is not kept.

Genes (18): PTPRC, TNF, MMP25, GAPDH, CCR7, OLR1, FTH1, IL1A, SPP1, HIF1A, CD69, CXCL8, IL6, LDHA, TREM1, CD68, VEGFA, CXCL2
Column: NIHMS1954616-supplement-MMC1.docx-3-Gene

Paper: PMC11584067
